Gene lists read by software from the paper's tables and supplementary files (Rummagene). Names were converted to human gene symbols, whatever the organism studied; row order is not kept.

Genes (45): UBXN2B, ATP10B, TECPR2, PLAAT1, BICRAL, METTL15, IFNLR1, ORC2, PDGFRB, UFD1, DNAH1, ICOS, MFSD2A, STRADB, KLK14, CEP70, TMEM237, MACF1, BSN, KIAA2012, PDCD2L, ZNF469, GRM6, MRGPRG, ALS2, SLC39A12, SNX31, ZC3HAV1, TUBGCP6, GRAMD1A, HEMGN, RAPH1, TMEM177, MGAT4D, DGCR2, AKAP3, RTP5, CATSPERT, ESYT3, PRODH2, CDHR3, FBLN2, PCLO, FOXS1, CARF
Column: 12711_2025_1005_MOESM1_ESM.xlsx-seq_variant_annotations-Unnamed_9

Paper: PMC12551161
